Gene lists read by software from the paper's tables and supplementary files (Rummagene). Names were converted to human gene symbols, whatever the organism studied; row order is not kept.

Genes (7): ABCB5, ABCG2, IL17C, NET1, NSUN3, STMN1, TLCD4
Column: fonc-11-603271.nxml--Target_gene
Caption: lncRNAs to identify the potential co-expression target genes and action sites. As shown in **Table 4**  Predictive signaling pathwayNET1NSUN3lnc-APBA2-1LOC100507195ABCG2LINC01359STMN1ABCB5IL17CTMEM56

Paper: PMC8166247
